Paper: PMC11368877 (part 3 of 4)
Gene lists read by software from the paper's tables and supplementary files (Rummagene). Names were converted to human gene symbols, whatever the organism studied; row order is not kept.

Column: Table1.xlsx-GRN108055-Regulator; Table1.xlsx-GRN108055-Regulator_1
Genes (10): DLX5, E2F1, E2F3, ETV4, FOXM1, HMGB3, HOXA10, HOXC6, SOX4, TCF3

Column: Table1.xlsx-GRN108055-Target
Genes (242): ACTL6A, AHCY, ALDOA, ALDOC, AP1S1, ASF1B, ASPM, ATAD2, ATIC, AURKA, AURKB, BIK, BIRC5, BUB1, BUB1B, CA9, CALML3, CAND1, CCNA2, CCNB1, CCNB2, CCNE2, CCNF, CCT3, CDC20, CDC7, CDCA3, CDCA4, CDCA5, CDCA7, CDCA8, CDK4, CDKN3, CENPA, CENPE, CENPF, CENPM, CENPN, CEP55, CHAF1A, CHAF1B, CHEK1, CHPF, CHRNA5, CIT, CKAP2, CKAP4, CKS2, CNTNAP2, COL10A1, COL1A1, COL5A1, COL5A2, COL7A1, CRABP2, CTHRC1, CXCL13, DBN1, DEPDC1, DNMT1, DSG2, DSP, DTL, ECT2, EIF2AK1, ENO1, ENO2, EPAS1, ERCC6L, ESPL1, EXO1, EZH2, FANCE, FANCG, FANCI, FAP, FEN1, FKBP4, FOXF1, GFPT1, GGH, GINS2, GINS3, GMNN, GNG4, GPI, GPX2, GREM1, HDAC1, HDAC2, HDGF, HLF, HMMR, HPRT1, ID4, IRAK1, JUP, KIF11, KIF14, KIF15, KIF20A, KIF23, KIF2C, KIF3C, KIF4A, KLF2, KLF4, KNTC1, LAD1, LAPTM4B, LMNB1, LMNB2, MAD2L1, MAGED1, MAPK13, MAPK6, MARCKSL1, MARK1, MCM10, MCM2, MCM3, MCM4, MCM5, MCM6, MCM7, MEIS1, MELK, MLF2, MLLT11, MMP1, MMP11, MMP9, MNDA, MSH2, MSH6, MTHFD2, NCAPD2, NCAPD3, NCAPG, NDC80, NEK2, NETO2, NIPSNAP1, NME1, NUDT1, NUF2, NUP155, NUSAP1, OIP5, PAFAH1B3, PAICS, PARP1, PBK, PCNA, PDIA6, PERP, PFN2, PGBD5, PLAU, PLK4, PLOD1, PLOD2, PMAIP1, POLA2, POLE, POLE2, POLQ, PPAT, PPME1, PPP1R14B, PRC1, PRDX2, PRDX4, PRKDC, PRPF19, PSAT1, PTTG1, RAB38, RAD51AP1, RAD54L, RANGAP1, RFC3, RFC4, RFWD3, RFX2, RNASEH2A, RPL39L, RRM1, RRM2, SDC1, SERPINE2, SERPINH1, SFN, SFXN1, SHMT2, SKP2, SLC1A4, SLC7A1, SLC7A5, SMARCB1, SPAG5, SPC25, SPINT2, SPP1, SPRR1A, SRD5A1, SRM, SRPK1, SRPRB, STIL, STMN1, SULF1, SYT1, TACC3, TARBP1, TCF21, TFAP2A, THBS2, THY1, TIMELESS, TK1, TMEM106C, TMEM14A, TMEM158, TOP2A, TOPBP1, TPBG, TPD52, TPX2, TROAP, TTF2, TTK, TTLL12, TUBA4A, TUBG1, TYMS, UBE2C, UBE2T, UCK2, UNG, VCAN, ZBTB16

Column: Table2.xlsx-TFs-Mapped_IDs
Genes (38): AJUBA, ASCL2, BBX, BMAL2, CAMTA1, CBFB, CEBPB, ELK1, ETV4, ETV5, FOXM1, FOXQ1, GTF3A, HES6, HMGA1, HMGB3, JADE3, JUN, KLF7, MAZ, MYC, NFE2L3, NR4A2, PHF19, PITX1, SOX4, SOX9, TCF3, TCFL5, TEAD4, TGIF2, TTF2, WIZ, ZEB1, ZNF3, ZNF696, ZNF74, ZNF853

Column: Table2.xlsx-CCUPS-ALL_COMMONS_UPS
Genes (461): ABCE1, ABI2, ABLIM2, ACLY, ACTN1, ADAMTS1, ADGRG1, ADNP, AEBP1, AGAP3, AHCY, AHNAK2, AJUBA, ALG5, ALYREF, AMMECR1, ANKRD16, ANLN, ANO6, ANTXR1, ANXA9, AP1M1, AP1S2, AP1S3, ASB9, ASCL2, ASIC1, ASXL1, ATAD2, ATIC, ATP11A, AUNIP, AURKA, AXIN2, B3GALT6, BAIAP2, BBLN, BBX, BCAT1, BGN, BID, BIRC5, BLACAT1, BMAL2, BMP7, BRAT1, BUB1, BUB3, BUD23, BYSL, C1orf198, C2, CADPS, CALD1, CAMSAP2, CAMTA1, CARS2, CASP2, CBFB, CCL20, CCN1, CCNA2, CCNB1, CCND1, CCNF, CCT2, CD44, CD47, CD81, CDC25B, CDC6, CDCA3, CDH11, CDH3, CDH6, CDK1, CDK4, CDK6, CDKN3, CDR2L, CDT1, CEBPB, CEMIP, CFB, CHD6, CHD7, CHI3L1, CHPF, CKAP2, CKAP5, CKS1B, CLCN5, CLDN1, CNPY3, COL11A1, COL1A1, COL1A2, COL4A1, COL5A1, COL5A2, CPLX1, CSE1L, CSGALNACT1, CSPP1, CTHRC1, CTPS1, CTSV, CXCL10, CXCL11, CXCL8, CXCL9, CXXC5, DBF4, DBN1, DBNDD1, DDX11, DEF8, DLGAP4, DNAAF5, DNAJC10, DNM1, DPY19L1, DRAM1, DUSP10, DUSP14, ECT2, EDNRA, EEF1E1, EHBP1, EIF2S2, EIF3B, ELK1, EMC8, ENC1, EPB41L2, EPHB2, EPHB3, ETV4, ETV5, EXOSC5, EXOSC8, FAIM2, FANCI, FBN1, FCGR3B, FERMT1, FITM2, FOXM1, FOXQ1, FOXRED2, FZD3, GART, GDF15, GDPD5, GEMIN4, GFUS, GJA4, GJC1, GNAS, GOLT1A, GPCPD1, GPSM2, GRINA, GTF2IRD1, GTF3A, GTSE1, GUCY1A1, H2AX, HABP4, HACD3, HAUS6, HES6, HILPDA, HLCS, HM13, HMGA1, HMGB3, HMMR, HNRNPDL, HOOK3, HSPH1, ICAM1, IFITM3, IFT56, IGF2BP3, IGFBP7, ILF3, INHBA, INTS13, IPO5, IPO7, IRAK1BP1, ITGA9, JADE3, JUN, KATNAL1, KICS2, KIF18B, KIF3C, KIF4A, KIZ, KLF7, LAMB2, LAMP2, LAPTM4B, LARP1, LARP6, LDHB, LMNB2, LOXL2, LPCAT1, LPGAT1, LRRC8E, LSAMP, LSM5, LYAR, MACC1, MAP3K20, MAP4, MAZ, MCCC2, MCM10, MCM6, MCM7, MED1, MELK, MELTF, MEST, MET, MIF, MKI67, MMP11, MMP12, MORC2, MRPL57, MRPS17, MRTO4, MSH6, MTDH, MTHFD2, MXRA7, MYC, NAA15, NAP1L1, NBN, NCF2, NCOR2, NEBL, NEIL3, NELFCD, NFE2L3, NIFK, NIT2, NMT1, NOC3L, NOLC1, NONO, NOP16, NPHP1, NPM1, NPRL3, NQO2, NR4A2, NRP2, NT5C3B, NT5DC2, NUFIP1, NUP205, OAS3, OSBPL3, OSBPL8, PAFAH1B3, PAICS, PALB2, PANX1, PARVB, PCDH17, PDCD5, PDLIM4, PDP1, PDPN, PDRG1, PEA15, PES1, PHF19, PHKA1, PHLDA1, PHLDA2, PITX1, PLA1A, PLAU, PLK1, PLS3, PLTP, POLA2, POLB, POLR1D, POLR1F, POLR1G, PPAT, PPM1H, PPP2R5C, PRKAR1B, PRMT1, PROSER1, PRPF4, PRRC2A, PRRC2B, PSAT1, PSMA7, PTDSS2, PTHLH, PTP4A3, PTPN14, PUS7, PWP1, RAB31, RAE1, RANGAP1, RBM28, RBMS1, RBPMS, RFC3, RGS1, RHOB, RHOQ, RIF1, RIPK2, RLIG1, RNASEH2A, RNF43, RPN2, RPP40, RPS21, RRP12, RRP1B, RRP7A, RRP9, RSL1D1, RTKN, RUVBL1, S100A11, SAMD4A, SCD, SCML1, SDC3, SEC22C, SERPINE1, SEZ6L2, SF3B3, SFRP4, SGO2, SH3TC2, SIGMAR1, SIK1, SKA3, SKP2, SLC11A2, SLC17A9, SLC19A1, SLC1A4, SLC25A15, SLC29A1, SLC2A12, SLC3A2, SLC5A6, SLC6A20, SLC7A5, SLC9A7, SLC9B2, SLCO1B3, SLCO4A1, SMARCA4, SMARCC1, SMC3, SND1, SNX10, SOCS3, SORD, SOX4, SOX9, SPARC, SPP1, SQLE, SRM, SSB, SSBP4, STC1, STK3, STRAP, SULF1, SYNCRIP, TACC3, TACSTD2, TBC1D16, TCF3, TCFL5, TEAD4, TGFB2, TGFBI, TGIF2, TGM2, THEM6, THY1, TIMP3, TM9SF4, TMEM147, TMEM185B, TMEM41A, TMEM9, TMPO, TMPRSS3, TMTC4, TOMM34, TOP2A, TPR, TPX2, TRAP1, TRIB3, TRIM2, TRIM29, TRIP13, TRMT1, TRMT112, TROAP, TRRAP, TSPAN5, TSR1, TTF2, TTK, TUBB, TUBG1, TUBGCP3, TYRO3, UBALD1, UBAP2L, UBE2C, UBE2I, UBE2S, UGGT2, UTP25, VEGFA, WDR3, WDR4, WDR43, WDR74, WFS1, WIZ, WNK1, WNT2, XPOT, YTHDF1, ZC3HAV1L, ZEB1, ZMYND8, ZNF3, ZNF503, ZNF696, ZNF74, ZNF853, ZYX

Column: Table2.xlsx-CCUPS-ABCE1
Genes (467): ABI2, ABLIM2, ACLY, ACTN1, ADAMTS1, ADGRG1, ADNP, AEBP1, AGAP3, AHCY, AHNAK2, AJUBA, ALG5, ALYREF, AMMECR1, ANKRD16, ANLN, ANO6, ANTXR1, ANXA9, AP1M1, AP1S2, AP1S3, ASB9, ASCL2, ASIC1, ASXL1, ATAD2, ATIC, ATP11A, AUNIP, AURKA, AXIN2, B3GALT6, BAIAP2, BBLN, BBX, BCAT1, BGN, BID, BIRC5, BLACAT1, BMAL2, BMP7, BRAT1, BUB1, BUB3, BUD23, BYSL, C1orf198, C2, CADPS, CALD1, CAMSAP2, CAMTA1, CARS2, CASP2, CBFB, CCL20, CCN1, CCNA2, CCNB1, CCND1, CCNF, CCT2, CD44, CD47, CD81, CDC25B, CDC6, CDCA3, CDH11, CDH3, CDH6, CDK1, CDK4, CDK6, CDKN3, CDR2L, CDT1, CEBPB, CEMIP, CFB, CHD6, CHD7, CHI3L1, CHPF, CKAP2, CKAP5, CKS1B, CLCN5, CLDN1, CNPY3, COL11A1, COL1A1, COL1A2, COL4A1, COL5A1, COL5A2, CPLX1, CSE1L, CSGALNACT1, CSPP1, CTHRC1, CTPS1, CTSV, CXCL10, CXCL11, CXCL8, CXCL9, CXXC5, DBF4, DBN1, DBNDD1, DDX11, DEF8, DKC1, DLGAP4, DNAAF5, DNAJC10, DNM1, DPY19L1, DRAM1, DUSP10, DUSP14, ECT2, EDNRA, EEF1E1, EHBP1, EIF2S2, EIF3B, ELK1, EMC8, ENC1, EPB41L2, EPHB2, EPHB3, ETV4, ETV5, EXOSC5, EXOSC8, FAIM2, FANCI, FBN1, FCGR3B, FERMT1, FITM2, FOXM1, FOXQ1, FOXRED2, FZD3, GARS1, GART, GDF15, GDPD5, GEMIN4, GFUS, GJA4, GJC1, GNAS, GOLT1A, GPCPD1, GPSM2, GRINA, GTF2IRD1, GTF3A, GTSE1, GUCY1A1, H2AX, HABP4, HACD3, HAUS6, HES6, HILPDA, HLCS, HM13, HMGA1, HMGB3, HMMR, HNRNPDL, HOOK3, HSPH1, ICAM1, IFITM3, IFT56, IGF2BP3, IGFBP7, ILF3, INHBA, INTS13, IPO5, IPO7, IRAK1BP1, ITGA9, JADE3, JUN, KATNAL1, KIF18B, KIF3C, KIF4A, KIZ, KLF7, LAMB2, LAMP2, LAPTM4B, LARP1, LARP6, LDHB, LMNB2, LOXL2, LPCAT1, LPGAT1, LRRC8E, LSAMP, LSM5, LYAR, MACC1, MAP3K20, MAP4, MARS1, MAZ, MCCC2, MCM10, MCM6, MCM7, MED1, MELK, MELTF, MEST, MET, MIF, MKI67, MMP11, MMP12, MORC2, MRPL57, MRPS17, MRTO4, MSH6, MTDH, MTHFD2, MXRA7, MYC, NAA15, NAP1L1, NBN, NCF2, NCOR2, NEBL, NEIL3, NELFCD, NFE2L3, NIFK, NIT2, NMT1, NOC3L, NOLC1, NONO, NOP16, NPHP1, NPM1, NPRL3, NQO2, NR4A2, NRP2, NT5C3B, NT5DC2, NUFIP1, NUP205, OAS3, OSBPL3, OSBPL8, PAFAH1B3, PAICS, PALB2, PANX1, PARVB, PCDH17, PDCD5, PDLIM4, PDP1, PDPN, PDRG1, PEA15, PES1, PHF19, PHKA1, PHLDA1, PHLDA2, PITX1, PLA1A, PLAU, PLK1, PLS3, PLTP, POLA2, POLB, POLR1D, POLR1F, POLR1G, PPAT, PPM1H, PPP2R5C, PRKAR1B, PRMT1, PROSER1, PRPF4, PRRC2A, PRRC2B, PSAT1, PSMA7, PTDSS2, PTHLH, PTP4A3, PTPN14, PUS7, PWP1, RAB31, RAE1, RANGAP1, RBM28, RBMS1, RBPMS, RFC3, RGS1, RHOB, RHOQ, RIF1, RIPK2, RLIG1, RNASEH2A, RNF43, RPN2, RPP40, RPS21, RRP12, RRP1B, RRP7A, RRP9, RSL1D1, RTEL1, RTKN, RUVBL1, S100A11, SAA1, SAA2, SAMD4A, SCD, SCML1, SDC3, SEC22C, SERPINE1, SEZ6L2, SF3B3, SFRP4, SGO2, SH3TC2, SIGMAR1, SIK1, SKA3, SKP2, SLC11A2, SLC17A9, SLC19A1, SLC1A4, SLC25A15, SLC29A1, SLC2A12, SLC3A2, SLC5A6, SLC6A20, SLC7A5, SLC9A7, SLC9B2, SLCO1B3, SLCO4A1, SMARCA4, SMARCC1, SMC3, SND1, SNX10, SOCS3, SORD, SOX4, SOX9, SPARC, SPON2, SPP1, SQLE, SRM, SSB, SSBP4, STC1, STK3, STRAP, SULF1, SYNCRIP, TACC3, TACSTD2, TAF1D, TBC1D16, TCF3, TCFL5, TEAD4, TGFB2, TGFBI, TGIF2, TGM2, THEM6, THY1, TIMP3, TM9SF4, TMEM147, TMEM185B, TMEM41A, TMEM9, TMPO, TMPRSS3, TMTC4, TNFRSF6B, TOMM34, TOP2A, TPR, TPX2, TRAP1, TRIB3, TRIM2, TRIM29, TRIP13, TRMT1, TRMT112, TROAP, TRRAP, TSPAN5, TSR1, TTF2, TTK, TUBB, TUBG1, TUBGCP3, TYRO3, UBALD1, UBAP2L, UBE2C, UBE2I, UBE2S, UGGT2, UTP25, VEGFA, WDR3, WDR4, WDR43, WDR74, WFS1, WIZ, WNK1, WNT2, XPOT, YTHDF1, ZC3HAV1L, ZEB1, ZMYND8, ZNF3, ZNF503, ZNF696, ZNF74, ZYX

Column: Table2.xlsx-CCUPS-GENE
Genes (468): ABCE1, ABI2, ABLIM2, ACLY, ACTN1, ADAMTS1, ADGRG1, ADNP, AEBP1, AGAP3, AHCY, AHNAK2, AJUBA, ALG5, ALYREF, AMMECR1, ANKRD16, ANLN, ANO6, ANTXR1, ANXA9, AP1M1, AP1S2, AP1S3, ASB9, ASCL2, ASIC1, ASXL1, ATAD2, ATIC, ATP11A, AUNIP, AURKA, AXIN2, B3GALT6, BAIAP2, BBLN, BBX, BCAT1, BGN, BID, BIRC5, BLACAT1, BMAL2, BMP7, BRAT1, BUB1, BUB3, BUD23, BYSL, C1orf198, C2, CADPS, CALD1, CAMSAP2, CAMTA1, CARS2, CASP2, CBFB, CCL20, CCN1, CCNA2, CCNB1, CCND1, CCNF, CCT2, CD44, CD47, CD81, CDC25B, CDC6, CDCA3, CDH11, CDH3, CDH6, CDK1, CDK4, CDK6, CDKN3, CDR2L, CDT1, CEBPB, CEMIP, CFB, CHD6, CHD7, CHI3L1, CHPF, CKAP2, CKAP5, CKS1B, CLCN5, CLDN1, CNPY3, COL11A1, COL1A1, COL1A2, COL4A1, COL5A1, COL5A2, CPLX1, CSE1L, CSGALNACT1, CSPP1, CTHRC1, CTPS1, CTSV, CXCL10, CXCL11, CXCL8, CXCL9, CXXC5, DBF4, DBN1, DBNDD1, DDX11, DEF8, DKC1, DLGAP4, DNAAF5, DNAJC10, DNM1, DPY19L1, DRAM1, DUSP10, DUSP14, ECT2, EDNRA, EEF1E1, EHBP1, EIF2S2, EIF3B, ELK1, EMC8, ENC1, EPB41L2, EPHB2, EPHB3, ETV4, ETV5, EXOSC5, EXOSC8, FAIM2, FANCI, FBN1, FCGR3B, FERMT1, FITM2, FOXM1, FOXQ1, FOXRED2, FZD3, GARS1, GART, GDF15, GDPD5, GEMIN4, GFUS, GJA4, GJC1, GNAS, GOLT1A, GPCPD1, GPSM2, GRINA, GTF2IRD1, GTF3A, GTSE1, GUCY1A1, H2AX, HABP4, HACD3, HAUS6, HES6, HILPDA, HLCS, HM13, HMGA1, HMGB3, HMMR, HNRNPDL, HOOK3, HSPH1, ICAM1, IFITM3, IGF2BP3, IGFBP7, ILF3, INHBA, INTS13, IPO5, IPO7, IRAK1BP1, ITGA9, JADE3, JUN, KATNAL1, KIF18B, KIF3C, KIF4A, KIZ, KLF7, LAMB2, LAMP2, LAPTM4B, LARP1, LARP6, LDHB, LMNB2, LOXL2, LPCAT1, LPGAT1, LRRC8E, LSAMP, LSM5, LYAR, MACC1, MAP3K20, MAP4, MARS1, MAZ, MCCC2, MCM10, MCM6, MCM7, MED1, MELK, MELTF, MEST, MET, MIF, MKI67, MMP11, MMP12, MORC2, MRPL57, MRPS17, MRTO4, MSH6, MTDH, MTHFD2, MXRA7, MYC, NAA15, NAP1L1, NBN, NCF2, NCOR2, NEBL, NEIL3, NELFCD, NFE2L3, NIFK, NIT2, NMT1, NOC3L, NOLC1, NONO, NOP16, NPHP1, NPM1, NPRL3, NQO2, NR4A2, NRP2, NT5C3B, NT5DC2, NUFIP1, NUP205, OAS3, OSBPL3, OSBPL8, PAFAH1B3, PAICS, PALB2, PANX1, PARVB, PCDH17, PDCD5, PDLIM4, PDP1, PDPN, PDRG1, PEA15, PES1, PHF19, PHKA1, PHLDA1, PHLDA2, PITX1, PLA1A, PLAU, PLK1, PLS3, PLTP, POLA2, POLB, POLR1D, POLR1F, POLR1G, PPAT, PPM1H, PPP2R5C, PRKAR1B, PRMT1, PROSER1, PRPF4, PRRC2A, PRRC2B, PSAT1, PSMA7, PTDSS2, PTHLH, PTP4A3, PTPN14, PUS7, PWP1, RAB31, RAE1, RANGAP1, RBM28, RBMS1, RBPMS, RFC3, RGS1, RHOB, RHOQ, RIF1, RIPK2, RLIG1, RNASEH2A, RNF43, RPN2, RPP40, RPS21, RRP12, RRP1B, RRP7A, RRP9, RSL1D1, RTEL1, RTKN, RUVBL1, S100A11, SAA1, SAA2, SAMD4A, SCD, SCML1, SDC3, SEC22C, SERPINE1, SEZ6L2, SF3B3, SFRP4, SGO2, SH3TC2, SIGMAR1, SIK1, SKA3, SKP2, SLC11A2, SLC17A9, SLC19A1, SLC1A4, SLC25A15, SLC29A1, SLC2A12, SLC3A2, SLC5A6, SLC6A20, SLC7A5, SLC9A7, SLC9B2, SLCO1B3, SLCO4A1, SMARCA4, SMARCC1, SMC3, SND1, SNX10, SOCS3, SORD, SOX4, SOX9, SPARC, SPON2, SPP1, SQLE, SRM, SSB, SSBP4, STC1, STK3, STRAP, SULF1, SYNCRIP, TACC3, TACSTD2, TAF1D, TBC1D16, TCF3, TCFL5, TEAD4, TGFB2, TGFBI, TGIF2, TGM2, THEM6, THY1, TIMP3, TM9SF4, TMEM147, TMEM185B, TMEM41A, TMEM9, TMPO, TMPRSS3, TMTC4, TNFRSF6B, TOMM34, TOP2A, TPR, TPX2, TRAP1, TRIB3, TRIM2, TRIM29, TRIP13, TRMT1, TRMT112, TROAP, TRRAP, TSPAN5, TSR1, TTF2, TTK, TUBB, TUBG1, TUBGCP3, TYRO3, UBALD1, UBAP2L, UBE2C, UBE2I, UBE2S, UGGT2, UTP25, VEGFA, WDR3, WDR4, WDR43, WDR74, WFS1, WIZ, WNK1, WNT2, XPOT, YTHDF1, ZC3HAV1L, ZEB1, ZMYND8, ZNF3, ZNF503, ZNF696, ZNF74, ZNF853, ZYX

Column: Table2.xlsx-CCUPS-Phosphoprotein
Genes (303): ABCE1, ABI2, ABLIM2, ACLY, ACTN1, ADNP, AGAP3, AHCY, AHNAK2, AJUBA, ALYREF, AMMECR1, ANLN, ANTXR1, AP1M1, ASB9, ASIC1, ASXL1, ATAD2, ATP11A, AUNIP, AURKA, AXIN2, BAIAP2, BBLN, BBX, BID, BIRC5, BRAT1, BUB1, BUB3, BUD23, BYSL, C1orf198, CADPS, CALD1, CAMSAP2, CASP2, CBFB, CCN1, CCNA2, CCNB1, CCND1, CCNF, CCT2, CD44, CD47, CDC25B, CDC6, CDCA3, CDH11, CDH6, CDK1, CDK4, CDK6, CDR2L, CDT1, CEBPB, CHD7, CKAP2, CKAP5, COL1A1, CSE1L, CSPP1, CTPS1, CXXC5, DBF4, DBN1, DBNDD1, DDX11, DEF8, DKC1, DLGAP4, DNM1, ECT2, EDNRA, EHBP1, EIF2S2, EIF3B, ELK1, EPB41L2, EPHB2, EPHB3, ETV4, ETV5, EXOSC5, FANCI, FBN1, FERMT1, FOXM1, GARS1, GART, GEMIN4, GNAS, GPCPD1, GPSM2, GTF2IRD1, GTSE1, GUCY1A1, H2AX, HABP4, HACD3, HAUS6, HILPDA, HLCS, HM13, HMGA1, HMGB3, HMMR, HNRNPDL, HOOK3, HSPH1, ICAM1, IFITM3, IGF2BP3, IGFBP7, ILF3, INTS13, IPO5, IPO7, IRAK1BP1, JADE3, JUN, KATNAL1, KIF18B, KIF4A, KIZ, LAMB2, LARP1, LARP6, LDHB, LMNB2, LSAMP, LYAR, MACC1, MAP3K20, MAP4, MARS1, MAZ, MCM10, MCM6, MCM7, MED1, MELK, MELTF, MET, MKI67, MORC2, MRTO4, MSH6, MTDH, MXRA7, MYC, NAA15, NAP1L1, NBN, NCF2, NCOR2, NEIL3, NIFK, NIT2, NMT1, NOC3L, NOLC1, NONO, NOP16, NPHP1, NPM1, NPRL3, NQO2, NUFIP1, NUP205, OAS3, OSBPL3, OSBPL8, PAFAH1B3, PAICS, PALB2, PARVB, PDCD5, PDLIM4, PEA15, PHF19, PHKA1, PHLDA2, PITX1, PLAU, PLK1, PLS3, POLA2, POLR1D, POLR1F, POLR1G, PPM1H, PPP2R5C, PRKAR1B, PRMT1, PRRC2A, PRRC2B, PSAT1, PSMA7, PTDSS2, PTPN14, PUS7, PWP1, RAB31, RAE1, RANGAP1, RBM28, RBMS1, RBPMS, RFC3, RHOB, RIF1, RIPK2, RNASEH2A, RRP12, RRP1B, RRP7A, RRP9, RSL1D1, RTKN, S100A11, SAMD4A, SCD, SCML1, SDC3, SF3B3, SGO2, SIK1, SKA3, SKP2, SLC11A2, SLC19A1, SLC1A4, SLC29A1, SLC3A2, SLC7A5, SLC9A7, SLC9B2, SLCO1B3, SLCO4A1, SMARCA4, SMARCC1, SMC3, SND1, SOCS3, SORD, SOX9, SPP1, SSB, SSBP4, STK3, STRAP, SYNCRIP, TACC3, TAF1D, TCF3, TGFBI, TGIF2, TGM2, THEM6, THY1, TM9SF4, TMEM9, TMPO, TOMM34, TOP2A, TPR, TPX2, TRAP1, TRIB3, TRIM2, TRIM29, TRMT1, TRMT112, TROAP, TRRAP, TTF2, TTK, TUBB, TUBG1, TUBGCP3, TYRO3, UBAP2L, UBE2C, UBE2I, UBE2S, UGGT2, UTP25, WDR3, WDR4, WDR43, WDR74, WFS1, WIZ, WNK1, YTHDF1, ZEB1, ZMYND8, ZNF3, ZNF503, ZYX

Column: Table2.xlsx-CCUPS-Acetylation
Genes (155): ACLY, ACTN1, ADNP, AHCY, AHNAK2, ALYREF, ANLN, AP1M1, ASB9, ATIC, BCAT1, BID, BIRC5, BUB3, C1orf198, CASP2, CCNA2, CCNB1, CCT2, CDK1, CDK4, CDK6, CEBPB, CKAP5, CKS1B, CSE1L, CTPS1, DBN1, DEF8, DKC1, DNAAF5, ECT2, EEF1E1, EIF2S2, EIF3B, EPB41L2, EXOSC8, GARS1, GART, GEMIN4, H2AX, HACD3, HMGA1, HMGB3, HNRNPDL, HOOK3, HSPH1, ILF3, IPO5, IPO7, JADE3, JUN, KATNAL1, LARP1, LARP6, LDHB, LMNB2, LSM5, MAP3K20, MAP4, MCCC2, MCM6, MCM7, MED1, MIF, MKI67, MORC2, MSH6, MTDH, MTHFD2, MYC, NAA15, NAP1L1, NCOR2, NIFK, NIT2, NOLC1, NONO, NOP16, NPM1, NT5C3B, NUP205, OAS3, OSBPL8, PAFAH1B3, PAICS, PDCD5, PDP1, PES1, PITX1, PLK1, POLB, POLR1D, POLR1G, PPAT, PPP2R5C, PRMT1, PROSER1, PRPF4, PRRC2A, PSAT1, PSMA7, PUS7, RANGAP1, RBM28, RBPMS, RFC3, RIPK2, RNASEH2A, RPS21, RRP1B, RRP9, RSL1D1, RUVBL1, S100A11, SKP2, SLC19A1, SLC1A4, SLC3A2, SMARCA4, SMARCC1, SMC3, SND1, SORD, SOX4, SOX9, SRM, SSB, SSBP4, STK3, SYNCRIP, TACC3, TGM2, TMPO, TOP2A, TPR, TPX2, TRAP1, TRIP13, TRRAP, TTK, TUBB, TUBGCP3, UBAP2L, UBE2C, UBE2I, UBE2S, WDR4, WFS1, XPOT, YTHDF1, ZC3HAV1L, ZMYND8, ZNF503, ZYX

Column: Table2.xlsx-CCUPS-Ubl_conjugation
Genes (125): ABCE1, ACLY, ADGRG1, ADNP, AHNAK2, ANLN, ASXL1, ATAD2, AURKA, AXIN2, BBX, BID, BIRC5, BMAL2, BRAT1, BUB1, BUB3, BUD23, CALD1, CCNA2, CCNB1, CCND1, CCNF, CCT2, CDC6, CDCA3, CDK1, CDT1, CEBPB, CLCN5, DKC1, ECT2, EIF2S2, ELK1, ENC1, EPB41L2, EPHB2, EPHB3, ETV4, ETV5, FANCI, FOXM1, FZD3, GNAS, GTF2IRD1, H2AX, HABP4, HMGA1, HNRNPDL, ICAM1, IFITM3, IGF2BP3, ILF3, INTS13, JUN, KATNAL1, KIF4A, LAPTM4B, LARP1, LMNB2, LYAR, MAP4, MCM10, MCM7, MET, MKI67, MORC2, MTHFD2, MYC, NBN, NCOR2, NIFK, NOC3L, NOLC1, NONO, NOP16, NPM1, PES1, PLK1, POLB, POLR1G, PRMT1, PRRC2B, PTPN14, RANGAP1, RBM28, RIPK2, RNF43, RPN2, RPS21, RRP12, RRP9, RSL1D1, RUVBL1, SKP2, SLC11A2, SLC3A2, SLC7A5, SMARCA4, SMARCC1, SMC3, SND1, SOX9, SQLE, SYNCRIP, TCF3, TMPO, TOMM34, TOP2A, TPX2, TRIM2, TRRAP, TTF2, TUBB, UBE2C, UBE2I, UBE2S, WDR3, WDR43, WIZ, WNK1, ZEB1, ZMYND8, ZNF3, ZNF74

Column: Table2.xlsx-CCUPS-RNA_binding
Genes (75): ALYREF, BUD23, BYSL, DKC1, DNM1, DUSP14, EIF2S2, EIF3B, EXOSC5, HABP4, HMGA1, HMGB3, HNRNPDL, IGF2BP3, ILF3, IPO5, JUN, LARP1, LARP6, LSM5, LYAR, MAP3K20, MAP4, MAZ, MKI67, MRTO4, MTDH, NAA15, NAP1L1, NELFCD, NIFK, NOC3L, NOLC1, NONO, NOP16, NPM1, NUFIP1, PES1, POLR1G, PRMT1, PRRC2A, PRRC2B, PUS7, RAE1, RANGAP1, RBM28, RBMS1, RBPMS, RNASEH2A, RPS21, RRP12, RRP1B, RRP7A, RRP9, RSL1D1, SAMD4A, SLC3A2, SMARCA4, SND1, SSB, STRAP, SYNCRIP, TOP2A, TPR, TRAP1, TRMT1, TSR1, UBAP2L, UBE2I, UTP25, WDR3, WDR43, YTHDF1, ZNF74, ZYX

Column: Table2.xlsx-CCUPS-Extracellular_exosome
Genes (74): ACLY, ACTN1, ADGRG1, AEBP1, AHCY, ALYREF, ANO6, AP1M1, ATAD2, ATIC, BAIAP2, BGN, C2, CCT2, CD44, CD47, CD81, CDH11, CDK1, CFB, CHI3L1, COL1A2, CSE1L, DDX11, DNM1, EIF3B, EPB41L2, FCGR3B, GARS1, GART, GDF15, GEMIN4, GFUS, GNAS, H2AX, HSPH1, ICAM1, IGFBP7, LAMB2, LAMP2, LDHB, MARS1, MELTF, MEST, MIF, NEBL, NIT2, NQO2, PAICS, PDCD5, PLAU, PRRC2A, PSAT1, PSMA7, RHOB, RHOQ, RUVBL1, S100A11, SAA1, SAA2, SERPINE1, SLC1A4, SLC3A2, SLC7A5, SND1, SORD, SPON2, SPP1, TACSTD2, TGFBI, TGM2, THY1, TUBB, WIZ

Column: Table2.xlsx-CCUPS-DNA-binding
Genes (63): ADNP, AEBP1, ASCL2, AUNIP, BBX, BMAL2, CEBPB, CHD6, CHD7, CXXC5, DDX11, ELK1, ETV4, ETV5, EXOSC5, FANCI, FOXM1, FOXQ1, GTF2IRD1, GTF3A, H2AX, HMGA1, HMGB3, HNRNPDL, ILF3, JUN, KIF4A, KLF7, LYAR, MAZ, MCM10, MCM6, MCM7, MED1, MKI67, MSH6, MYC, NCOR2, NEIL3, NFE2L3, NONO, NR4A2, PALB2, PITX1, POLB, RBMS1, RFC3, RTEL1, SOX4, SOX9, SSBP4, TAF1D, TCF3, TCFL5, TEAD4, TGIF2, TMPO, TOP2A, TTF2, ZEB1, ZNF3, ZNF696, ZNF74

Column: Table2.xlsx-CCUPS-Positive_regulation_of_transcription_from_RNA_polymerase_II_promoter
Genes (45): ASCL2, ASXL1, ATAD2, BMAL2, BMP7, CAMTA1, CBFB, CCN1, CD81, CEBPB, CHD6, CHD7, CKAP2, CXCL10, ELK1, ETV4, ETV5, FOXM1, HMGA1, INHBA, JUN, KLF7, MACC1, MED1, MET, MMP12, MYC, NPM1, NR4A2, NUFIP1, PITX1, RHOQ, RIPK2, RRP1B, SMARCA4, SMARCC1, SOX4, SOX9, SSBP4, TCF3, TEAD4, TOP2A, VEGFA, WNT2, ZEB1

Column: Table2.xlsx-CCUPS-Negative_regulation_of_transcription_from_RNA_polymerase_II_promoter
Genes (44): AEBP1, AJUBA, ASCL2, CBFB, CCND1, CDK6, CEBPB, CXXC5, ETV5, FOXM1, FOXQ1, GTF2IRD1, HES6, JUN, KLF7, LOXL2, LYAR, MAZ, MED1, MMP12, MTDH, MYC, NCOR2, NFE2L3, NR4A2, PHF19, PLK1, RIF1, SMARCA4, SOX4, SOX9, STRAP, TCF3, TCFL5, TGIF2, TPR, TRIB3, TRIM29, UBE2I, VEGFA, WFS1, ZEB1, ZMYND8, ZNF3

Column: Table2.xlsx-CCUPS-Methylation
Genes (42): ADNP, ALYREF, BYSL, CEBPB, CHD7, DLGAP4, DNM1, HABP4, HMGA1, HNRNPDL, ILF3, LARP1, LMNB2, NAP1L1, NCOR2, NEBL, NIFK, NOLC1, NONO, POLB, PPM1H, PRKAR1B, PRRC2A, PTP4A3, RHOB, RHOQ, RRP9, RTKN, SAA1, SAA2, SAMD4A, SMARCC1, SYNCRIP, TCF3, TMPO, TPR, TUBB, UBAP2L, WDR74, WIZ, ZNF503, ZYX

Column: Table2.xlsx-CCUPS-Cell_division
Genes (37): ANLN, AURKA, BIRC5, BUB1, BUB3, CCNA2, CCNB1, CCND1, CCNF, CDC25B, CDC6, CDCA3, CDK1, CDK4, CDK6, CDT1, CKAP5, CKS1B, ECT2, EPB41L2, GPSM2, HAUS6, INTS13, KATNAL1, KIF18B, PLK1, RAE1, RUVBL1, SGO2, SKA3, SMC3, TACC3, TPR, TPX2, UBE2C, UBE2I, UBE2S

Column: Table2.xlsx-CCUPS-Positive_regulation_of_transcription_DNA-templated
Genes (31): ACTN1, ATAD2, BMAL2, BMP7, CCNA2, CEBPB, COL1A1, ELK1, ETV4, FOXM1, HMGA1, ILF3, INHBA, JUN, MAZ, MED1, MTDH, MYC, NAA15, NOLC1, NPM1, RBPMS, RUVBL1, SF3B3, SMARCA4, SMARCC1, SOX4, SOX9, SPP1, TCF3, TRRAP

Column: Table2.xlsx-CCUPS-Host-virus_interaction
Genes (31): ABCE1, ABI2, ALYREF, ANO6, AP1M1, BIRC5, BUB1, CCNA2, CD81, CDK1, CHD6, CLDN1, DDX11, EIF2S2, H2AX, ICAM1, IPO5, IPO7, MSH6, NBN, NPM1, NRP2, PSMA7, RAE1, RRP1B, SKP2, SND1, SYNCRIP, TYRO3, UBE2I, ZYX

Column: Table2.xlsx-CCUPS-Cell_adhesion
Genes (28): ADGRG1, CCN1, CD44, CD47, CDH11, CDH3, CDH6, CLDN1, COL1A1, COL5A1, FERMT1, ICAM1, IGFBP7, ITGA9, LAMB2, LOXL2, LSAMP, NRP2, PARVB, PCDH17, RHOB, SPON2, SPP1, TGFBI, THY1, TM9SF4, TROAP, TYRO3

Column: Table2.xlsx-CCUPS-Apoptotic_process
Genes (27): AURKA, BID, BIRC5, BRAT1, BUB1, CASP2, CD47, CDK1, CHI3L1, CKAP2, CTSV, DRAM1, FAIM2, MELK, PALB2, PDCD5, PEA15, PHLDA1, PHLDA2, RHOB, RIPK2, RRP1B, RTKN, STK3, SULF1, TNFRSF6B, TPX2

Column: Table2.xlsx-CCUPS-Negative_regulation_of_cell_proliferation
Genes (26): ADAMTS1, ADGRG1, AXIN2, BMP7, CDC6, CDK6, CDKN3, CXCL8, EEF1E1, HMGA1, IGFBP7, INHBA, JUN, NPM1, PDCD5, PDPN, PPP2R5C, PTHLH, PTPN14, S100A11, SFRP4, SOX4, STK3, TGFB2, ZEB1, ZNF503

Column: Table2.xlsx-CCUPS-Positive_regulation_of_cell_proliferation
Genes (24): BIRC5, CD47, CD81, CDC25B, CDK4, CXCL10, FOXM1, HILPDA, MAZ, MIF, MYC, NAP1L1, NOLC1, NPM1, PRMT1, PTHLH, SMARCA4, SMARCC1, SOX4, SOX9, TGFB2, TTK, VEGFA, WNT2

Column: Table2.xlsx-CCUPS-Pathways_in_cancer
Genes (24): AXIN2, BID, BIRC5, CCNA2, CCND1, CDK4, CDK6, CKS1B, COL4A1, CXCL8, EDNRA, ELK1, FZD3, GNAS, JUN, LAMB2, MET, MSH6, MYC, SKP2, TGFB2, TPR, VEGFA, WNT2

Column: Table2.xlsx-CCUPS-Cell_cycle
Genes (23): BUB1, BUB3, CCNA2, CCNB1, CCND1, CDC25B, CDC6, CDK1, CDK4, CDK6, CDT1, DBF4, DDX11, MCM6, MCM7, MYC, PLK1, PPP2R5C, SKP2, SMC3, TGFB2, TRIP13, TTK

Column: Table2.xlsx-CCUPS-Negative_regulation_of_apoptotic_process
Genes (22): AURKA, BIRC5, CASP2, CCN1, CD44, CDK1, FAIM2, MED1, MIF, MTDH, MYC, NAA15, NPM1, PALB2, PDPN, PLK1, SOCS3, SOX9, TGM2, TNFRSF6B, VEGFA, WFS1

Column: Table2.xlsx-CCUPS-Positive_regulation_of_apoptotic_process
Genes (21): ANO6, BID, BMP7, CASP2, CCN1, ECT2, EEF1E1, JUN, MAP3K20, MELK, PDCD5, PHLDA1, PHLDA2, RHOB, RIPK2, RRP1B, SFRP4, SOX4, STK3, TGM2, TOP2A

Column: Table2.xlsx-CCUPS-Protein_phosphorylation
Genes (19): AURKA, BIRC5, CDC25B, CDK1, CDK4, CDK6, EDNRA, EPHB2, EPHB3, ILF3, MAP3K20, MELK, PLK1, PRKAR1B, SIK1, STK3, TGFB2, TRIB3, WNK1

Column: Table2.xlsx-CCUPS-DNA_damage
Genes (19): AUNIP, BRAT1, CCND1, DDX11, FANCI, FOXM1, H2AX, MCM10, MSH6, NBN, NEIL3, NONO, PALB2, POLB, RIF1, RTEL1, RUVBL1, SMC3, WDR4

Column: Table2.xlsx-CCUPS-Cell_migration
Genes (18): ABI2, ADGRG1, BRAT1, CD44, CD47, CDH11, CDK1, COL5A1, CTHRC1, EPHB3, LAMB2, MET, PDPN, RHOB, RHOQ, SDC3, TGFB2, TYRO3
